Source: Rummagene, which extracts columns of genes from supplementary tables. Genes are given as human symbols even where the study used another organism, and not in the table's order.

Genes (36): FAAP24 SET MCM8 BRIP1 BRMS1 PDS5B ZRSR2 EIF1AX RAD18 FANCI ETS2 ZBTB7B USP39 WAC SLX4 LRRC8C FBXL20 G3BP1 MT1H FANCA ACTR1A SOD1 POLH ERCC1 C12orf75 UBE2A KDSR KIF18B DCP2 XPO4 SLC30A9 UBE2T ARHGAP11B EIF3L UBE2N EXOSC1
Column: elife-91611-fig1-data1.xlsx-Top_37_Shared_Genes-Gene

Paper: PMC11186636
